Paper: PMC9893497
Gene lists read by software from the paper's tables and supplementary files (Rummagene). Names were converted to human gene symbols, whatever the organism studied; row order is not kept.

Column: fgene-14-1120185.nxml--Gene
Caption: and arranged it in a descending order to find the highest degree of connectivity (**Table 4**)  Top 10 hub genes with higher degree of connectivity and betweenness valueINSSNAP25GRIA2SSTGCGPVALBSLC17A7SLC32A1SLC17A6NPY
Genes (10): GCG, GRIA2, INS, NPY, PVALB, SLC17A6, SLC17A7, SLC32A1, SNAP25, SST
